Gene lists read by software from the paper's tables and supplementary files (Rummagene). Names were converted to human gene symbols, whatever the organism studied; row order is not kept.

Genes (6): FAU, ISG15, NEDD8, UBD, UFM1, URM1
Column: srep40756-s2.xls-Sheet1-UBL_type
Caption: Supplementary Dataset S1

Genes (75): ADD3, AFDN, ANXA5, BASP1, BTN1A1, CALML3, CHD3, CHMP2B, CORO2A, CREBRF, CRNN, CTPS1, CTTN, CYB5R3, DDX21, DNAJA2, DSG4, EPB41L2, ERH, FAM91A1, FHL1, HACD3, HNRNPA0, HNRNPF, IGF2BP2, ILF3, IMPDH2, KHSRP, KIF11, LAP3, LARP1, LPL, LRRC15, MRE11, NDUFS1, NEFM, NOP2, NSUN2, NUAK2, NUP133, ODR4, PARP1, PDLIM3, PFAS, PPP1R10, PPP6R3, PRKCSH, PSMB5, PTBP1, RTN4, S100A7A, SELENBP1, SLC1A5, SLC3A2, SNX1, SRRM2, SSB, STAC2, STIP1, SUPT16H, TACC2, TMX2, TNPO1, TPR, TRIM27, UBA5, UFC1, UFM1, UPF1, VSIG8, WDR77, XDH, XPO1, ZC3H11A, ZNF326
Column: srep40756-s5.xls-bioUFM1_Selected-Gene_names
Caption: Supplementary Dataset S4

Genes (655): A2M, A2ML1, ABCD3, ACACA, ACACB, ACADVL, ACLY, ACO2, ACP3, ACSL1, ACTN4, ACTR1A, ACTR2, ADAR, ADD3, ADISSP, ADRM1, AFDN, AGT, AHCTF1, AHCY, AHNAK, AHSA1, AKAP8, AKR1A1, AKR1B10, ALDH2, ALDH3A1, ALDH7A1, ALDH9A1, ALDOA, ALDOC, ALOX12B, ANKHD1, ANP32E, ANXA1, ANXA5, ANXA9, APEX2, APOA1, APOA4, APRT, ARG1, ARHGDIA, ARPC2, ASAH1, ATF7IP, ATIC, ATP1A1, ATP5F1A, ATP5F1B, ATP5F1C, ATP5IF1, ATP5PB, ATP6V1A, ATP6V1B2, AZGP1, BASP1, BAZ2A, BCKDHA, BGN, BLMH, BLVRB, BPIFA1, BPNT2, BTN1A1, C1QBP, C1QC, C3, CAD, CALM1, CALML3, CALML5, CALR, CAND1, CANX, CAPG, CAPN1, CAPNS2, CAPZA1, CAPZA2, CASP14, CASP7, CAT, CCT2, CCT3, CCT4, CCT5, CCT6A, CCT7, CCT8, CD36, CDC42BPA, CDCA5, CDH1, CDSN, CFH, CHD3, CHD4, CHMP2B, CKAP4, CKAP5, CKB, CLIC1, CLIC3, CLTC, CLU, COPA, COPB2, COPS3, CORO2A, COX6A1, CP, CPA4, CPNE3, CPSF6, CPSF7, CREBRF, CRNN, CS, CSDE1, CSRP1, CSTA, CSTB, CTNNA1, CTPS1, CTSD, CTTN, CYB5R3, DBF4B, DBI, DBN1, DCD, DDX1, DDX10, DDX21, DHRS1, DHRS7, DHX15, DHX9, DLST, DNAJA2, DOCK5, DPP4, DPYSL4, DSC1, DSC3, DSG1, DSG4, DSP, DYNC1H1, ECI1, ECM1, EEF1B2, EEF1D, EEF1G, EEF2, EFHD2, EFTUD2, EIF3A, EIF3B, EIF3F, EIF3I, EIF3L, EIF4A3, EIF4G1, EIF5, EIF6, ELAVL1, ENDOU, ENO1, EPB41, EPB41L2, EPB41L3, EPHX1, EPM2AIP1, EPPK1, EPS15L1, ERH, ETF1, ETFB, EVPL, EZR, FABP5, FAM91A1, FASN, FDPS, FGA, FGB, FGG, FH, FHL1, FKBP3, FLNA, FLNB, FN1, FTH1, G3BP1, GALK1, GANAB, GAPDH, GC, GDI2, GET3, GFUS, GGCT, GGH, GLO1, GLOD4, GLTP, GLUL, GM2A, GNB1, GOT2, GPN1, GSDMA, GSTP1, GTF2A1, GTF2I, GTF3C4, H4C1, HACD3, HAL, HARS1, HBA1, HDLBP, HK1, HLA-C, HLCS, HMGB1, HMGCS1, HNRNPA0, HNRNPA2B1, HNRNPA3, HNRNPAB, HNRNPD, HNRNPF, HNRNPH1, HNRNPH3, HNRNPK, HNRNPL, HNRNPM, HNRNPR, HNRNPU, HP, HPX, HSD17B4, HSP90AA1, HSP90AB1, HSP90B1, HSPA1A, HSPA2, HSPA4, HSPA5, HSPA6, HSPA8, HSPA9, HSPB1, HSPD1, HSPE1, HSPH1, IDE, IDH1, IDH2, IFT74, IGF2BP1, IGF2BP2, IGF2BP3, IGF2R, ILF2, ILF3, IMMT, IMPA2, IMPDH2, IPO7, IQGAP1, IVL, JUN, JUP, KHDRBS1, KHSRP, KIF11, KIF20B, KIF5B, KLK2, KLK6, KPNA2, KPNB1, KPRP, KRT1, KRT18, KRT2, KRT6B, KRT76, LAMP1, LAP3, LARP1, LARS1, LCN2, LDHA, LDHB, LGALS3, LGALS7, LMNA, LMNB1, LPL, LPO, LRBA, LRIG2, LRPPRC, LRRC15, LRRC59, LYPLA1, LYZ, MACF1, MACROH2A1, MAGED1, MAP4, MAPK1, MAPK3, MAPRE2, MARCKS, MAT2A, MATR3, MB, MCCC1, MCCC2, MCM3, MDC1, MDH1, MDH2, MRE11, MTHFD1, MYH14, MYH9, MYO1B, MYO6, NACA, NAGK, NAMPT, NANS, NAP1L1, NAPA, NASP, NCCRP1, NDRG1, NDUFB3, NDUFS1, NDUFS3, NEFM, NLE1, NONO, NOP2, NPM1, NPM3, NPRL2, NSUN2, NUAK2, NUCB1, NUCB2, NUCLEOLIN, NUDC, NUDT5, NUMA1, NUMBL, NUP133, NUP210, NUP214, NUP43, NUP93, ODR4, ORM1, ORM2, P4HB, PA2G4, PABPN1, PAICS, PARK7, PARP1, PC, PCBD1, PCBP1, PCCA, PCNA, PDAP1, PDCD6IP, PDCL, PDIA3, PDIA4, PDIA6, PDLIM1, PDLIM3, PDLIM4, PEBP1, PFAS, PFKP, PFN1, PGD, PGK1, PGLS, PGM1, PGM2, PHB1, PHB2, PHGDH, PIH1D1, PIP, PITPNA, PKM, PKP1, PKP3, PLA2G4B, PLEC, PLIN3, PLP2, PLS3, PNN, PNP, POF1B, PPA1, PPIA, PPIB, PPL, PPP1R10, PPP6R3, PRDX1, PRDX2, PRDX3, PRDX4, PRDX6, PRKCSH, PRKDC, PRPF19, PSMA1, PSMA3, PSMA5, PSMA6, PSMB1, PSMB2, PSMB4, PSMB5, PSMB6, PSMC5, PSMD11, PSMD14, PSMD2, PSMD3, PSMD4, PSME1, PSME3, PTBP1, PTMA, RAB10, RAB14, RAB21, RAB2A, RAB7A, RACK1, RAI14, RAN, RANBP1, RANBP2, RANGAP1, RBM26, RNH1, RO60, RPL10A, RPL11, RPL13, RPL13A, RPL14, RPL15, RPL18, RPL24, RPL26, RPL27, RPL27A, RPL29, RPL4, RPL6, RPL7, RPL8, RPL9, RPLP2, RPN1, RPS14, RPS15A, RPS16, RPS19, RPS2, RPS25, RPS28, RPS3, RPS3A, RPS6, RPS7, RPS8, RPS9, RPSA, RTCB, RTN4, RUVBL1, RUVBL2, S100A6, S100A7, S100A7A, S100A8, S100A9, SACK1H, SAP30BP, SART1, SDCBP, SDR16C5, SDR9C7, SELENBP1, SERBP1, SERPINA1, SERPINA12, SERPINA3, SERPINA7, SERPINB12, SERPINB13, SERPINB3, SERPINB4, SERPINB5, SERPINB7, SERPINB8, SERPINC1, SERPINH1, SET, SF3B1, SF3B3, SFN, SFPQ, SFTPB, SFXN1, SHMT2, SHROOM3, SLC1A5, SLC25A11, SLC25A3, SLC25A5, SLC3A2, SLC7A1, SLIRP, SMARCA5, SMARCE1, SND1, SNRNP200, SNX1, SOD1, SON, SPTAN1, SPTBN2, SQOR, SRP14, SRRM2, SRSF1, SRSF2, SSB, STAC2, STAT1, STAT3, STIP1, SUGT1, SULT2B1, SUPT16H, SWAP70, SYNCRIP, SYTL1, TACC2, TACC3, TAGLN2, TALDO1, TAOK3, TCOF1, TCP1, TECR, TF, TFCP2, TGM1, TGM3, TGM5, TKT, TMED9, TMEM185A, TMEM33, TMPO, TMSB10, TMSB4X, TMX1, TMX2, TNPO1, TOP2A, TOP2B, TOX4, TPI1, TPM3, TPR, TPT1, TRAIP, TREX2, TRIM27, TRIM28, TRIM29, TRIP13, TUBA4A, TUBB, TUFM, TUFT1, TXN, TYMP, UBA1, UBA5, UBP1, UFC1, UFM1, UGP2, UPF1, UQCRC2, USP14, USP5, UTP14C, VARS1, VAT1, VCL, VCP, VDAC1, VDAC2, VDAC3, VIM, VPS26A, VPS35, VSIG8, WAPL, WDR77, WWOX, XAB2, XDH, XPO1, XRCC5, XRCC6, YKT6, YWHAB, YWHAE, YWHAG, YWHAH, YWHAQ, YWHAZ, ZBTB33, ZC3H11A, ZG16B, ZKSCAN8, ZNF326, ZW10
Column: srep40756-s5.xls-BioUFM1_raw-Gene_names
Caption: Supplementary Dataset S4

Genes (18): BTN1A1, CALML3, CREBRF, CTPS1, CYB5R3, DNAJA2, HNRNPF, KHSRP, LRRC15, MRE11, ODR4, SELENBP1, SLC1A5, STAC2, TACC2, UBA5, VSIG8, XDH
Column: srep40756-s5.xls-Top_20-Symbol
Caption: Supplementary Dataset S4

Genes (7): CEBPZ, EIF3J, NOL11, NOP9, RUVBL1, SNRNP70, SYMPK
Column: srep40756-s3.xls-Top20-Human_orthologue
Caption: Supplementary Dataset S2

Paper: PMC5241687
